Source: Rummagene, which extracts columns of genes from supplementary tables. Genes are given as human symbols even where the study used another organism, and not in the table's order.

Genes (5): BAG6 C6orf47 CLIC1 GPANK1 PRB3
Column: 41598_2021_Article_96986.nxml--Group_n_6_mice_group
Caption: mice with different vaccine formulations. Groups of six C57BL/6 female mice were immunized with **1**  Groups of immunized C57BL/6 female miceG1G2G3G4G5G6

Paper: PMC8429696
